Source: Rummagene, which extracts columns of genes from supplementary tables. Genes are given as human symbols even where the study used another organism, and not in the table's order.

Genes (10): F5 F9 F2 F8 ATP5PF F7 F10 F11 F12 F3
Column: ijn-20-1697.nxml-Table_1-Formulae_Code

Paper: PMC11809363
